Paper: PMC7943816
Gene lists read by software from the paper's tables and supplementary files (Rummagene). Names were converted to human gene symbols, whatever the organism studied; row order is not kept.

Column: 41467_2021_21813_MOESM3_ESM.xlsx-Figure_6-SHIVERING_AND_MUSCLE_METABOLISM
Genes (16): ACTC1 CCDC39 CCDC80 CHRNA1 CHRND CHRNG COL1A1 COL3A1 IGFN1 MYBPH MYH3 MYH8 NDUFB9 RRAD SESN3 THBS4

Column: 41467_2021_21813_MOESM1_ESM.docx-4-Gene
Caption: Nine obese men and women (age 65 ± 5 years; BMI 32.**1**)  Supplementary Information
Genes (14): ACTC1 CCDC39 CCDC80 CHRNA1 CHRND CHRNG COL1A1 COL3A1 IGFN1 MYBPH MYH3 MYH8 SESN3 THBS4
